Paper: PMC13800260
Gene lists read by software from the paper's tables and supplementary files (Rummagene). Names were converted to human gene symbols, whatever the organism studied; row order is not kept.

Column: v1.xml-Table_9-Country_1
Genes (7): BCAM, CALR, DKK1, F2, LTA, MCAT, SI
